Paper: PMC12511634
Source: Rummagene, which extracts columns of genes from supplementary tables. Genes are given as human symbols even where the study used another organism, and not in the table's order.

Column: 41598_2025_Article_19427.nxml-Table_4-Function
Genes (10): ATP5PF, F10, F11, F12, F2, F3, F5, F7, F8, F9
